Paper: PMC10361974
Source: Rummagene, which extracts columns of genes from supplementary tables. Genes are given as human symbols even where the study used another organism, and not in the table's order.

Column: 41598_2023_38998_MOESM1_ESM.pdf-1-Col2a1
Caption: injection, mouse hearts displayed an increased MDA content and a decreased SOD activity (Fig **S1**)  Supplementary Information
Genes (35): COL4A3, COL4A6, COL6A1, COL6A2, COL6A3, COL6A6, CSF1, CSF1R, CSF3, CTSK, CYBB, CYSLTR1, DAXX, DDIT4, DLG2, DUSP10, DUSP2, DUSP6, DVL2, EDN1, EEF2K, EFNA1, EGFR, ENO2, EPOR, FAS, FGF16, FGF2, FGF23, FGF9, FGFR3, FLNB, FLT1, FOS, FRMD6

Column: 41598_2023_38998_MOESM1_ESM.pdf-2-FXYD2
Caption: injection, mouse hearts displayed an increased MDA content and a decreased SOD activity (Fig **S1**)  Supplementary Information
Genes (27): FZD2, FZD7, GADD45B, GADD45G, GIPR, GNG11, GNG12, HMOX1, HSPA1A, HYAL1, IFNAR2, IFNG, IFNGR1, IGF1, IL1A, IL1B, IL1R1, IL1R2, IL4R, IL6, ITGA11, ITGA6, ITGA8, ITGB3, ITGB4, ITGB6, ITPKA

Column: 41598_2023_38998_MOESM1_ESM.pdf-3-ITPKC
Caption: injection, mouse hearts displayed an increased MDA content and a decreased SOD activity (Fig **S1**)  Supplementary Information
Genes (31): ITPR3, JAK2, KDR, LAMA3, LAMB1, LAMB3, LAMC2, LAPTM5, LEPR, LPAR3, MANBA, MAP3K12, MAP3K6, MAP4K3, MAPK12, MAPK3, MECOM, MEF2C, MET, MYC, NAPSA, NFKB2, NFKBIA, NOS3, NPR1, NTF3, OSMR, P2RX6, P2RX7, PDE4B, PDGFB

Column: 41598_2023_38998_MOESM1_ESM.pdf-4-Pdgfra
Caption: injection, mouse hearts displayed an increased MDA content and a decreased SOD activity (Fig **S1**)  Supplementary Information
Genes (31): PFKFB2, PFKFB3, PGF, PHLPP1, PIK3AP1, PIK3R1, PIK3R5, PKN3, PLA2G15, PLA2G4D, PLCB1, PTPRR, RAC2, RASGRF2, RASGRP1, RASGRP2, RASGRP3, RASGRP4, RELA, RELB, RNF152, RPS6KA1, SCD5, SERPINE1, SGSH, SLC17A5, SLC3A2, SLC7A5, SMAD1, SNAI2, SOX9

Column: 41598_2023_38998_MOESM1_ESM.pdf-5-SPHK1
Caption: injection, mouse hearts displayed an increased MDA content and a decreased SOD activity (Fig **S1**)  Supplementary Information
Genes (24): STAT3, SUCNR1, SYK, TBXA2R, TCIRG1, TEAD2, TEAD3, TEK, TGFB3, THBS1, THBS4, TIMP1, TLR2, TNC, TNF, TNFRSF1A, TNXB, VAV1, VAV3, VEGFC, VEGFD, VTN, WNT4, WNT9A
